Paper: PMC9894539
Source: Rummagene, which extracts columns of genes from supplementary tables. Genes are given as human symbols even where the study used another organism, and not in the table's order.

Column: ppat.1010753.s010.xlsx-Tuohinto_et_al_S2_Table-Supplemental_Table_2_Shared_differentially_expressed_genes_between_KSHV-infected_lymphatic_ECFCs_48h_and_7d_post_infection
Caption: of 1444 shared gene expression changes between the two infected ECFCLY-isolates, also listed in **S2 Table**  Shared differentially expressed genes between KSHV-infected lymphatic ECFCs 48h and 7d post infection.(XLSX)  Click here for additional data file
Genes (1403): ARHGAP23 MAP4K4 LAMTOR3 TLE5 POC1B SH3TC2 BATF3 METRNL UNC5B CCDC50 ATP1B3 CPM SH2B3 BCL9L BST1 DNAH14 BACH1 APOBEC3F SYN3 DUSP5 EPB41L2 ROR1 PTPRA FUS FRMD6 CEP68 CTTNBP2NL DNAJB11 NUPR1 MAP3K8 TNS3 BIVM SNRK RAB5C SEC13 MYCBP GIMAP6 GPR3 AXL APEH ABCC1 CEP57 MTRR RRAS CDKL1 PTMS SLC43A3 TEF DLL4 SRD5A1 SERPINB3 QTMAN GGT1 NPHP4 ABCA1 EMCN RASD1 IPO9 C6orf141 GJC1 DPH5 CRIM1 PCDH12 NR4A3 RALGAPA2 BOK PRKACB ENDOD1 OSBPL1A ACP5 NEK6 DESI2 STAB1 WDR74 PIM3 IRAG1 RGP1 RGS2 PTPRE HSPD1 OSMR ADAMTS1 KCNN2 SPSB1 HERC5 CEBPZ CMSS1 ZFP36L1 ETS1 LRRC17 SOCS1 CBY1 INTS7 SNRPA1 KRT7 ADAM9 MIER2 IL1R1 NR4A2 C6orf120 GALNT7 ARSJ TYMP DOCK8 FANCC PTPN21 SMARCE1 ABI2 ABR AUH SEMA3A PIK3R1 FLRT2 PHLDB1 KLHDC9 HBEGF OXA1L AP3M2 TMX4 CCN1 IFI16 TSKU SLC2A12 CYP4X1 DDX41 THSD1 MRPS27 SLC25A28 RPL12 PALLD ITSN2 IFIT1 EPOR BCL6 CA2 DHX40 OSBPL3 RPL18A PMCH EBNA1BP2 MYEF2 IRF2BP2 NMNAT2 EIF3L ARL11 ETV5 GPI SSH1 BCAT2 KLHL24 SLC35F2 XPR1 CLIC4 PAWR SHC2 IL6ST TIE1 RIT1 B3GNT5 IL16 FCGR2A ACTR3 KAT2B ARPC5L SLC6A17 DCLK1 SLC45A3 EPS8L1 PARP12 CBLN3 GTF2F1 MYL9 SFMBT2 IGBP1 RPL7 UVRAG CXCL6 TRIM5 SLC4A2 KRI1 ITPRIP RPL37A EXOC6 LPAR5 FBLIM1 FLCN NT5DC3 ACSL4 CDYL HSPA5 PTGIS FOXO1 CBLB CTSD RPS16 FRMD3 CYB561 SPARCL1 TSPYL4 CLDN1 WNK4 ERG PHTF1 COL27A1 MAGI3 CALCOCO1 FBLN7 OSR1 METTL8 TGFA CACNA2D1 RPL4 BLVRB CNN3 TAF1 RIMS1 PTPN1 MATN3 SPRY1 FAM131A GPR85 AMOTL2 APOLD1 ARRDC3 STAP2 EFNB2 ZC3H7B TNFRSF4 SPTBN5 HOXA6 TMSB4X HIPK3 CLTB EHD1 PRKCA SOCS3 PAPLN ALG14 SLC22A23 MYLK2 LMNB1 CHD3 SMOX MSRB3 MTMR14 KLF9 RPL26 ADHFE1 DBI EXOC3L2 CERT1 PITPNC1 SPRY4 LPAR6 SLC46A3 C1R OGFRL1 PCBD1 ROBO4 PCBP4 NAP1L2 FRMD8 SLC35F5 FAU JAZF1 SLC26A9 FOSL1 RPS20 PRPF6 RNF144A SLC26A2 MDN1 SHC1 PDLIM5 KLHL2 USP53 DCBLD1 SLC20A2 RNF122 BCL3 SCMH1 PLK2 GNG12 TBL1X PLEKHF1 CD59 TTC39A THSD4 ABLIM2 PROB1 SVIL NMI RPL32 USP31 LMAN2L PDE4DIP ASRGL1 PPP1R2 ATP13A1 ZBED3 LMTK1 FZD4 IL6 MPC1 RPS6KA5 PCGF5 INSYN2B CNKSR3 PUS3 SMAD6 GBP2 NUDT14 ANKRD50 ADAMTSL3 DDR2 LAMB2 RPS5 ZMYND15 TUBB2A NACAD SPATA6L LCAT ETFA FZD1 JAK3 LACTB2 RTN2 ITPR2 XPO6 FOXP4 PSMD2 PHEX TM7SF3 MGST2 STMN1 CGNL1 TUBB3 MTUS1 ZNF217 TPM4 DPP7 PURG KIT ZC3H7A FIG4 FAM222A YPEL3 RIGI ALDH1A3 SPRED1 DPCD DCAF6 PHETA2 SHC4 SULF2 ATP11C DCUN1D3 STK17A PLEKHJ1 ADAMTS6 KAT7 GJA4 NIPAL2 CCNJ EMP3 TLE1 PEX6 CTPS1 MRPL52 RRM2B SDC3 CMIP CAND2 SLC19A2 SDCBP GPX3 STX2 CABP4 RHOF NAV1 TMEM204 PPM1L MYL12A RPL11 LYST PLEK2 SLC9A1 RSU1 NUDT4 FRMD5 RPL14 RALA SAMD4A MYL6B PEG3 CENPW IL4I1 KLHL29 BTBD10 LYPD5 TNFSF15 TCF4 TNFRSF21 ITPR1 NEDD4 VGLL4 LAMC1 CRBN IRS2 LYRM7 LIPG PLAT MTCH1 FHL1 EFEMP2 MAGI1 LAPTM4B TMEM140 IFIT3 PMS1 VCAM1 BCR NOB1 POLR3A MAP2 ABHD14B MST1 MEF2C NTN4 CPNE5 TGFB1I1 ARL5A SEMA3E RRAS2 CXCL16 RRAGA CXCL1 PLA2R1 FAM114A1 CHRNA1 CHCHD7 C17orf67 DRAM1 CPQ PTPRK PLCG1 METTL1 CBX1 FOSL2 BCAR3 TIMP1 MZT2A GPR4 PDIA4 SLC2A3 TRIM25 PAK4 NDRG4 PCSK6 DLC1 STYK1 ACTN1 RPL30 TMEM14B CCDC102A TMTC4 SLC12A4 LYRM1 RASIP1 ALS2CL SP110 MIER1 ABCA2 ARMC9 CASKIN2 CLDN5 POU2F2 TSC22D2 SETD6 ANKS1A CLNS1A YARS1 KIAA0040 UBR3 TGFB3 VWA5A NEXN C1GALT1 PRICKLE2 RPL13A ANKRD44 PNPLA8 WEE1 NSA2 PITPNM2 KCNMB4 PKN1 GUSB UBE2W P2RX7 USP54 FADS2 TANK HK2 FDFT1 C2CD4A KDSR SERPIND1 GALNT1 TSEN54 DHCR24 CTNNB1 EFNB1 ARPP19 HIF1A DHCR7 SLC25A4 SACK1G GAS2L3 CDC25B STT3B SYNM RIPK2 HAS3 ZNF608 HLX TBC1D15 MT2A HIVEP2 ROM1 INSR SPATS2 EDN1 ACE NAGK PKN2 TESC PANX2 TAGLN IRF2 FEZ2 GOLM2 TUBA1B PI16 MIS12 CRELD1 IGFBP1 TNFRSF10B NPC1 ASB1 STRIP2 MYD88 LPIN2 PIGT TBXAS1 SYN1 CX3CL1 PPP1R3B EEIG1 RPL39L MORF4L2 PEAK1 EXTL2 DENND5B INO80C PPP2R5D RECK TTYH3 SMG6 DGCR8 CAMLG TRAF3 HSP90B1 NOL8 PVR SEMA4B JUN KIAA0586 PRKAG2 GNA12 PSTPIP2 BCL2L11 PDGFD TJP2 SIK2 HECW2 ZFP36 PNKP PDE5A PIGA WWTR1 KCNJ2 KAT6A MYO18A PIK3IP1 MYOF GNPDA1 KCTD10 CTNND1 SMTN NUMB NPDC1 PIK3CD FSCN1 NR5A2 TSPAN2 S1PR3 LSS VIM AHCTF1 OTUD1 POLR3G TADA3 IMPG2 ZNF710 ERCC1 MCU RAB32 ZNF704 SDC2 CLK1 FNDC3B IFITM1 GBE1 HGF OAF GRPEL1 TTL COMT TNK2 ID1 TMC6 TIMM8B GCAT STEAP3 BTG3 PARVA GIMAP2 LRCH3 RPS21 H3-3A CEBPD LBH SDC4 CYTH3 MAP7D1 SRC NOP56 TMEM184B TLK2 EFCAB13 ST8SIA4 P2RX4 PTPRF IL17D TUT7 TMEM14C ARID5B NUCB2 FLNB WASF3 STAT5B MET RDX SYF2 CATSPER1 MICAL1 INSIG1 LPIN1 STOM NES RCAN2 ATP6V1B2 UAP1 DUSP23 LYPLA2 DOCK10 RAB13 TMEM134 MKLN1 FLT1 GIMAP4 TLN1 CDA IVNS1ABP ITGBL1 TMEM98 VEZT EIF4B FSTL1 RHOB GNB4 SLC16A7 IFITM2 BRD8 TAMALIN ZNF469 EPHB2 TCF7L1 GDF7 TNFRSF25 OCIAD2 GRB10 PRKCSH CSRNP1 ZBED11 PRXL2A NABP1 CP ZNF697 LMO2 RPL6 TCP11L2 BFSP1 LIMD2 AP4M1 IKBKE MALL ANGPTL4 STAT4 LRRC49 IRF3 HIPK2 GK5 RAB23 HDAC1 TUBA1C PEA15 TPM1 KCTD12 SRPX ZNF721 NCDN SMAD9 TRIM16 MECR RAB3C LETM2 CKS2 AGFG1 RALGPS2 NLRC3 B3GALT2 TGIF2 PDE7B CEMIP2 AOC3 A2M PSAT1 SLC44A5 SNTB1 JUNB SLC2A14 SLC25A36 CRELD2 PDK4 IRF2BPL MPP3 MED14 IFI27 CTBP1 TENM3 HABP2 AMIGO2 FBN1 TNFAIP3 CALU RPS15A TRIM38 E2F7 FZD8 GLS RNF152 CCNT1 AKAP6 UAP1L1 PHLDB2 RUFY2 GOLPH3 ABCA5 GJC2 BTN2A2 EXOSC5 GBA2 FADS3 PSMC2 TRIP10 UTP14A TBX18 C11orf68 TMEM273 TRIB1 IDH3A DSTN SERPINB9 MON2 ANKRD55 FGFR1OP2 PPP1R13L GLIPR1 LRIG3 PLVAP ELP6 CHP1 ARID5A ZMYND11 MEX3D ZNF404 FGF2 FGD4 SKIL GMFB TRAK1 ITM2B TMTC3 PTGS2 CAMK1 AACS PRNP TMEM44 ADCY1 TNFRSF10D DCHS1 SRPX2 LRRC32 CALCRL CD34 TRIM2 ETS2 PKD1L1 PRR7 GLDC ATP2B1 PABPC1 RBMS3 UBXN1 AJUBA FAT4 COMMD7 RPS12 PDPN MAGED2 ENAH B4GALT6 ADAMTS10 NDST1 PRKCE SLC12A2 KITLG DPYSL3 C1orf115 BTBD3 RPL15 TLCD4 LAMTOR2 TMC8 PPA2 MIF4GD RAPGEF4 SLC36A1 OASL PGM3 DDX49 PDE4D OLFML3 PDXK PEAR1 ARHGEF37 RMND5B UBE2J1 ZER1 ARVCF KCNN3 PLEKHB2 SORBS1 IGFBP4 DTX3L USHBP1 NCALD TUBA1A CPNE2 PNPLA2 KANK2 SLC25A6 ARNT2 KRT8 COL4A1 SLC26A6 SLC37A3 ARSL ZDHHC2 LMO7 EHD3 APPL2 DPP4 ZSWIM4 VASP LRG1 SIDT2 SELL RBKS PAIP2 CD14 DGKE SFXN5 THBS1 LTBP3 PDE2A BCL2A1 PABPC4 CCDC74B LRRC8C PPP1R37 TLR1 LRRC42 GXYLT2 PPP2R5A NOLC1 PCDHB9 TRMT61A BDNF PRUNE2 TMEM106A ARL2BP IL32 RFTN1 DIAPH3 MFAP3 CCDC74A RPL38 FBXO31 DAAM2 STRN4 STK4 FAM171B JMY FAM110D HHIP STARD8 PIP4K2A ARPC5 MYO6 TEK DDX60L SDF2L1 SERPINB1 SLCO2A1 STK38L SLC25A13 CUL7 DDAH1 NR4A1 TCP1 RPL10A TIPE1 ATP1B1 NUAK1 ADAMTS9 CCDC121 PCSK5 SPHK1 AFMID EML6 NFE2L3 PICALM SCN3B ACVRL1 SYNE1 HOMER3 LIMA1 EMP2 CHID1 RHOJ SKA2 DUSP6 SERPINE1 ASB9 FAR2 RPGR SPPL2A GPR176 ATP6V0B CHSY1 MGLL SEMA7A NR1H2 PERP ITPKC CARS2 TNFSF18 AHDC1 CTNNAL1 RAB20 HSD17B11 ACBD7 KANSL1L MFSD6 LETMD1 H2AJ RPL37 TMEM54 CCL2 KIF19 MYOM1 CFL2 RASSF4 AKAP13 DIAPH2 CEP170 TSPAN15 ICAM1 SEC11C HTRA3 DCAKD ZCCHC17 WASF2 DUSP3 INTS10 INPP4A NAAA CADM4 ANXA3 TES FAM53C PAFAH2 MMP19 TLE2 RAC2 CDKN2AIP CYYR1 ADAM8 NRGN DACT1 ZNF442 LRRTM2 STING1 IZUMO4 TMEM164 PIGK PDGFRA HOXA5 GFM1 IFITM3 DNASE1 KLF6 FN1 NBN ARHGAP10 NFKBIA PLEKHG4 SLC12A8 SECTM1 SIAE KDR RAET1E KLHL4 LGALS1 ANGPTL2 GNAI1 LRATD2 RB1 LIMS1 VPS51 ACHE PNP PLEKHO2 SMARCA5 KCTD11 NAMPT ACTB ADIPOR1 PLLP STX3 AKAP19 SPIN1 VAT1 PNRC1 FBXO33 MAP6 HSPA2 RND1 EPB41L5 PYROXD2 DRAP1 IGF1R PELI1 PPP1R16B F2RL1 LRRC59 ARID4A EPS8L2 DAPK2 KHDRBS3 IDH1 NFIL3 CTSF PDCD1LG2 CSTB NLE1 IGF2BP2 CMTM8 OCRL GPCPD1 NRARP AQP3 TRIM37 CENPV MYL12B MAN1A1 ARHGEF28 SAMD4B CFAP263 ZNF286A HDAC4 ALDH6A1 NALCN ERVFRD-1 GAB1 LASP1 CALD1 ZNF385D LYNX1 TRIP6 GNG10 TAL1 RCAN1 LDB2 OIT3 PHF12 DKK1 LRIG1 SBNO2 CD200 CTH BIRC3 TOMM20 TIFA ENC1 TEAD4 ADAMTS4 CSRP1 NDRG1 PLEKHG5 OLFM1 MOSPD1 KLHL23 ITSN1 ZFAND1 PLXNA2 PRKCD ABL1 SLFN11 REEP6 FSTL3 CPLX1 HMGA2 LHFPL2 RAB21 SIPA1L2 GNAI2 CPT1C MSRB1 MMP1 NOA1 B3GAT3 EZR LMBR1 ALDH2 SPACDR BMPER PABIR2 OAT TLE3 IPMK IFNGR1 RPUSD4 CARD11 SACS LACTB USP48 CD55 COX14 ARHGEF15 SMS ETV4 PRRG2 WDR7 F3 GIMAP8 LY96 CYB5A EGFR SH3D19 CD93 BMF ALCAM PIK3C2A METTL17 SEMA6A HYI APOL4 DUSP8 HEG1 ANTXR2 MAP1B CLIP4 PACSIN3 NCEH1 PLS1 LRRC8B ADM5 HOXB4 PCDHB2 SOCS2 RPS14 ENGASE KHNYN MYO10 NUDT16 BHLHE40 NPTN SLC41A1 TIMM9 GTF2A1 MARCKS PPAT TCTN3 PRDX5 RAB26 SLC9A9 PBX3 RTN4 HIC1 GPX8 FOXC2 ATP6V1A MSANTD3 CCN2 NBEA SPRED3 SLC35G2 SLC2A9 ATG3 NFKB1 KSR2 DCBLD2 EEA1 RGS17 SERTAD2 TRAK2 FAM110A CHST7 CITED2 MGP DDHD2 PDLIM2 PYROXD1 TGFBR3 WDR6 ADRB1 AP5Z1 ZNF581 BTBD19 RPL23 CD274 CERCAM RELB MPV17L2 TAB2 ENKUR CRY1 EPG5 PARP9 FJX1 NAT14 TRMT5 CISD1 ABI3BP CORO2B EDEM1 ACAT2 RASGRP3 LAPTM5 PCDH17 EPB41L3 CDC42EP1 ZFPM2 FBXL2 ERI1 PHLDA3 HES2 ANKZF1 NXT1 C11orf96 ATP9A MIDN AVIL ITGA5 DICER1 ALG5 TMEM70 DAG1 CNN2 ARL4C COL8A1 SIPA1L3 CCNB1IP1 TMEM208 FGFR1 CABLES1 NNMT PMP22 NR3C2 USP37 ESYT1 DGKD GCKR FGF1 ITGB3 BAALC LDLR HS2ST1 TGFB2 RFFL PDGFA BMP2 OSGIN2 STC1 PDGFC FBXL20 NF2 GCHFR DNAAF11 RPL5 FILIP1L SH3GL1 PTX3 ACVR1 FNIP2 IL18BP PPP2R5E MFAP2 GLRX SYNC GEM MAP4K2 TM4SF1 DNASE1L3 S100A16 LZTFL1 INHBA DNASE1L1 RPL22 TIAM2 ARHGDIB NEGR1 COL5A2 NFATC4 CNTNAP3 EGR3 TUBB4B PKP4 TXNIP TRIB3 STAT3 FAM53B ELL2 HMOX2 CXADR CCDC81 COL12A1 ZFP36L2 BLMH RPL28 FAM107A DRC9 SERPINB8 TPT1 PXDC1 CCNJL CH25H CST3 AKT1S1 IFT43 GTPBP2 TNFRSF10C PLSCR4 GLRB POFUT1 C8orf82 CREB3L2 ARAP3 EFHD2 TAX1BP3 HTR2B DTNA VEZF1 TEX264 RND3 KLHL6 PFKP KDELR3 SPPL3

Column: ppat.1010753.s009.xlsx-Tuohinto_et_al_S1_Table-Supplemental_Table_1_Differentially_expressed_genes_between_KSHV-infected_blood_and_lymphatic_ECFCs
Caption: [35]. The differentially expressed genes between KSHV-infected blood and lymphatic ECFCs are listed in **S1 Table**  Differentially expressed genes between KSHV-infected blood and lymphatic ECFCs.(XLSX)  Click here for additional data file
Genes (1319): COL6A2 APOD EEF1A2 IFITM1 DYNC1I1 LURAP1L ZNF503 NDRG1 ZSWIM5 RBPMS2 PCNX2 COXFA4L3 MLLT3 CDCA7L CRYBG1 SHC3 FLT4 DRAXIN TM4SF19 GIPC3 IGFBP7 SCNN1B GSTT2 TMEM45A DENND2C FAM221A PLS1 STK38L LMNTD2 AR PPFIBP2 MRGPRX3 CFAP70 PAPLN SLC16A9 EYA1 TMEM150C CSMD1 GUCY1B1 IKBKE HYAL4 SLC2A12 ALDH1L2 GSTT2B ARNT2 DCLK1 SLC26A9 ZNF467 HSD17B14 KIT NAP1L3 NPTX2 HGH1 CREG1 PCDHA6 IQGAP2 MAST3 CDH11 CD177 CD83 DUSP15 CERS6 ARFGEF3 DSG2 ANO9 RNF17 NLRP1 ADA2 IL7R UCHL1 SLC16A2 MOCOS EPB41L1 PTPN3 NT5E ARL4A FLVCR2 ABI3BP DTX3 GABRA3 FRAS1 MSX2 RASGEF1A ECHDC3 MAP7D3 SYNGR1 GPRC5A GSTM3 GUCY1A1 SHISA3 ASAH1 TNFSF18 LYPD3 DDX43 PTPRE KIF17 MYO18A LPL ADGRG4 ESR2 PDGFRA LEPR NCR3LG1 ENTREP1 PLPP1 QRFPR ANO2 IL17RE SPARCL1 HLA-C VNN1 FMNL1 CDK18 ATP6V0A4 MYO7A KIF26B CLIC3 LYPD5 TMEM163 KCNJ2 IDS ATL1 SELENOP GFOD1 TSHZ2 BAIAP2L2 PLSCR4 RSAD2 CYP4V2 SORL1 MATN3 ACSL5 PDE6G C16orf86 MELTF SSTR1 PCDHB7 ODAD2 CDCP1 INSYN1 TRMT9B C1QTNF6 FSD1 PRCD PEG10 SLCO2B1 LTBP4 ANKRD55 ANOS1 DOCK8 CDH13 C2CD4C PAX9 PLEKHN1 RGS10 SLC20A1 ZNF883 XAF1 SSBP2 SVEP1 CD226 JAG1 CPT1C LRFN1 ARMH4 C22orf15 GPR85 ASPHD2 FAM117A CEBPB GPRIN3 RASD1 ANG NEURL1 RIMS1 ZFHX4 P4HA3 CYGB CYP26B1 HGF TMEM47 VGLL3 TIMP1 GRPEL2 VWA1 STARD10 SIRPA ZNF366 TNS1 GSAP NTSR1 SHH TMCC3 ARHGEF25 B3GALT2 TMEM117 FHL1 SNTB1 GLB1L2 SGCE AMIGO2 KCNS1 COL15A1 SPRY1 LRRC61 FLRT2 ZNF662 TNFRSF11B EPN3 SDC1 QPCT SOCS2 LOXL4 TMEM273 COL6A3 C1QTNF3 PDE9A TBX15 TPM1 MAP3K21 GPNMB PLIN5 ADAM12 LXN DTX4 MARCHF4 SCUBE1 SLC6A17 COL7A1 UNC5B EBI3 ESM1 POLR3G JAK3 DRP2 KCNN2 CAMK4 PRSS21 SFR1 SCARB1 ITGA9 CXCL6 FMOD TUB GLT8D2 PRDM8 IQSEC1 CBLB ABCA3 ADGRL2 SLCO3A1 KALRN B3GNT8 PIR SELPLG C1QTNF1 FAM169A SLC9A3 SEZ6L2 UTS2 LHX6 PLAU FBXO41 SLC44A5 GXYLT2 HOXA10 PDK4 GRID1 APOL4 PLEKHG3 BST1 IL1RAPL1 IMPA2 FABP5 ARRDC4 CCDC74A EPDR1 SRARP ABLIM2 AHR TBXAS1 CADM3 FBLL1 PTPRH TRPC4 ADRB1 TRAM1L1 NEGR1 HTR1D GIMAP7 ZNF334 XKRX ALDH1A3 LNX1 SLC38A4 P2RY8 SHMT1 CARMIL1 PLIN4 NUAK2 RAB3B RHOD SLC45A4 RGS5 UNC80 TNFAIP3 ARHGEF10L RAB3C PRKG1 RASA4 HTR1B ADTRP PRSS3 TFEC PKD1L1 PDE4B ARHGDIG CSRP2 ACTR3C PRICKLE1 ITGB5 ATP2A3 KITLG HAVCR2 PRRG4 MGP MDFI BHMT2 CAP2 GYPC KIAA1614 HDAC9 CTSH NOTCH3 SP6 CX3CL1 PTPN7 ZNF667 CLMN SEMA3D CD200 GDF5 HERC6 ELFN2 FAM241B ENDOD1 PODXL FBXL13 ARHGEF26 MYO1F FCGR2A RAI2 NEK11 KRT15 TNFSF10 LRRC36 FBN2 OSMR EFNA1 TRPM2 MCTP2 TSPAN15 SLC7A7 ABAT NBPF9 MEI1 HSD3B7 ID2 MCHR1 TACC2 MRC1 SLC2A10 TGFBI TENM3 CADM4 ARID5B ZNF395 L3MBTL4 APBA1 SLC2A9 MAPK8IP1 FAM174B PTPRD ARHGEF37 CDH2 CRISPLD1 CTXN1 PRXL2A MFGE8 CLDN1 FBLN1 TMEM35A GRAMD2B LYPD1 SLC7A2 ELFN1 PROCR NT5M TOX GJA4 GHR DMTN ARHGEF6 LRCH1 MX1 ATP8B4 GNG2 CD33 CYTH3 MALT1 GALNT16 LRRIQ3 TMEM74B CORO2B ADAP1 ZNF280A BCL11A CDC50B ARHGAP28 CALHM2 DKK1 ZNF704 TLR2 MYO5B SPMIP4 NAALADL1 ZDHHC23 VWA5A CD36 CCND2 PODN PAPPA2 ID3 PALM TSPAN18 ENPP4 C1orf21 MICA CLEC1A ADAM28 REEP2 TRIB2 MME FOXP2 ZBTB46 TBXA2R ACKR2 EXOC3L1 SEMA6D TMEM200B PSG1 CXCL12 FAM124B DPYSL3 STON2 CD38 RELN SLC7A11 MAST1 IFI27 PTGR2 DMGDH SUSD5 KIF7 RHOU CATSPER1 MR1 EPS8L2 SIM1 LRG1 IL1A ADSS1 STBD1 SPIRE2 P3H2 TNS3 ADGRG3 SLC7A14 IL33R SGK1 ARL17A GMPR ATOH8 IER3 NAV3 STOX2 LDLRAD4 MAP1A SLC9A7 TMEM156 OSR1 TLR4 EPB41L3 ZNF717 PHYHIP OAS2 ZNF385D SDC2 AZIN2 ITGA11 LMCD1 PAPPA IFITM10 FMN1 VSIR CXCR4 CALHM6 HOXA9 KCNMB3 ABCA4 FIGNL2 EMID1 PPP1R11 EPHA4 HOXA5 GBGT1 LDOC1 MMP1 PCDHA7 ALX1 OLFML2A STAC RNLS DPF3 GFRA1 C3 APOLD1 PCDHGB4 ARHGAP45 COL12A1 ARHGAP32 EPHX4 HLA-A ZNG1E SCN3A HHIP TJP2 COL9A3 LRP3 PTGS2 CCL7 COPZ2 EBF1 APLF RAPGEF4 AMH C3AR1 PCDHGA11 CUZD1 STAT5A MATK NES LIMCH1 ENPP1 PIK3CG PITPNC1 SYN1 CCN2 AMOT FAM162B GPC4 S100A4 CAMK1G ANO4 CLDN11 KCTD8 PAQR3 A4GALT PRCP ANK2 AEBP1 ADGRE2 TNFRSF4 NUPR1 SPOCK2 OMG FGF11 LAPTM5 TLCD4 RIPK2 REEP1 ATP8B3 S100A9 TRPV2 TGFB2 ARRB1 HOXD10 DEF6 PGD SPOCD1 ARHGAP44 ADGRG6 UBASH3B CHMP4C GRAP OR7D2 RAMP3 SULT1B1 MRC2 FAM110B ABCG1 ADAMTS16 HOXB2 MBNL3 CSGALNACT1 BACH2 HOXB5 NCAM2 LYPD6 PCDHGA7 NR4A3 AKR1C1 P2RY2 RSPH4A IPCEF1 HEPH SEMA3G MYOM1 ALDH1A2 SHF ABCA1 PRKACB IGSF3 UNC13D DNM3 CHST2 IGFBP2 INAFM1 UNC5A SYN3 CCL20 WNT9A RGS7 ADAMTS1 GATA3 PLEKHG4 HLA-DRB1 ERO1B LCP2 HACD4 MRAP2 PARD6G CP DCN CCDC102B IFIT1 KYNU VASN RCAN2 CARD9 FAM107A RAB15 GRIK4 OBSL1 ITPR2 RAB38 DDAH2 PDGFC RIMS3 CXXC5 SNCAIP CENPV TMEM204 TIMP3 DGKG SATB2 FAXC CH25H RADIL SAMHD1 SMAD6 IL34 LRATD2 MAGI1 PTPN22 RTN4RL2 ACKR4 CHRNE MPP4 ID1 ITM2B WNT5A FGF13 CYYR1 TMEM88 LGI2 TUSC3 P2RX7 RASA4B ADCY4 TMEM200A WNT5B CMKLR2 JPH2 LDAF1 PCDHB8 ANK3 MAP2 VAV3 DISP2 MYEF2 SDC4 TOX2 CEP19 COL16A1 CCDC85A KIF19 ENG PPFIA4 SPOCK1 PCBP3 SHC2 STAP2 STING1 PARP8 KLF12 ATP8A1 CORO1A KRT19 KISS1 LFNG SPECC1 SLC44A3 MST1R SH3GL2 NNMT STK26 TMOD2 PHEX DUSP10 GJC2 C14orf132 GNG7 COL17A1 IGF2BP3 TMEM229B INHBA OIT3 SPP1 CIMAP1D DOK5 COL6A1 CYP1A1 CA11 RASGRF2 ABCB1 KBTBD11 CD70 PLAGL1 NBEAL2 LOXL2 SNAPC1 COL4A2 PDGFRL PLLP SFRP1 MB21D2 TSHZ3 RGS16 TSPAN2 GALNT14 GATA6 SEMA4C USP53 MDFIC TNK1 KCNAB1 ARVCF AVIL CMPK2 CAPG GOLM1 CD69 CEMIP KCNF1 MLIP MFAP3L PGAP4 NLGN1 APLP1 MGARP SLC5A4 CDH10 GBX2 WHRN CPLX1 STS HDDC2 SLC2A13 FCRLB PDE1C CCRL2 RAB9B PHGDH CD74 SLC6A4 ARHGAP40 SEPTIN1 SORBS2 LLGL2 PCSK6 FCHO1 MYL2 DDR2 MYO15B NRG3 PLAAT4 STEAP2 ENKUR TRPM6 BEND6 EMP2 NDST3 SLC49A3 PYROXD2 BEST1 OXCT2 SPATC1L AHRR TTC39C PCED1B EGLN3 HEY1 KLRG1 ASS1 KCNN3 STEAP1B HERC5 LIPG DNASE1L3 SRGAP3 PPARGC1A SH3TC2 PITPNM3 C17orf67 ERBB4 SERPINE2 PRKAA2 SDC3 LRRC17 BATF GLB1L TMEM100 MYCBPAP TRPM8 FIGN IFI44 DAPK1 KCNC4 HLA-B SHROOM3 GIMAP8 PRR15 PBX1 SYNM SLC4A8 TMEM54 NRCAM KCNIP1 MYO1B ADGRL1 CORO2A FAM13C PROS1 HOXA6 CCZ1B WASF3 HMOX1 ARRDC2 RAB17 GPRC5B SCUBE3 SIGLEC15 RBM24 RAMP2 NALCN EGR3 CBLN3 DSP RTN2 GMFG ITM2C NRIP3 LAMA5 WSCD1 CNKSR3 VIPR1 PIPOX SMOC1 PGBD5 AOX1 IFNE PTPRCAP FBLN5 ADRA1B EHD3 PLCE1 TC2N PPP1R14A MOBP CDKN1C DCBLD2 LRRC4 ADRA1D P2RX4 SLC24A1 FST IRF6 C1RL TPO SLC22A23 RBP1 SIPA1L2 PTGIS ALDH3B1 FAM78A CAND2 NPTX1 RHPN2 SMIM43 ARHGAP20 PGM5 PPP1R16B HAPLN1 MGAT4A RASGRP3 DYRK1B ARHGEF40 FOXF1 WDFY4 SLC12A5 STARD8 DIO2 GUCY1A2 IFI44L ZNF239 KIF21A GABBR2 IL7 FABP4 LHX4 CDKL5 CDH19 CERS4 CELSR1 EMILIN1 SLC67A1 CD14 GLIS3 IL16 PCDHGB2 ATAD3C PSTPIP2 NEDD9 CETP TM4SF20 MOB3B CCDC80 MAPK13 PTK2B IL18R1 B3GNT9 SOWAHC NINJ2 SCN3B ACBD7 LMO2 CDHR3 ALPL HOXA11 IMPG2 EDDM13 PSG8 FGF12 DPY19L2 FAM89A SCAMP5 ADD2 IGFBP4 JCAD SERPINI1 PDZRN3 NRG1 BEX1 MAF BMP8B OLFM1 SLC17A7 RUNDC3B RNF125 SNX32 CFAP57 BANK1 CSMD3 PAG1 FAAH HTR2B CEACAM21 GALNT18 CHST6 CCIN SGSM1 EPS8L1 INSR ADGRL3 TRPC6 GNA14 LACC1 CYP27A1 SELL CSF2RB SHISA2 CCDC178 SNAI2 GLDC NCALD GPC5 TXNIP SLC47A1 AMPD3 COL5A1 NIPAL2 FZD1 TEAD3 TMTC2 NR4A1 MARK1 ABCC4 SERPIND1 IGF2 SHC4 WNK4 GGTA1 C3orf52 LRRC38 HAPLN3 RNF150 GSDMC IRF8 NGF GIMAP5 PDPN NPR1 PTGER4 FRMD5 PRSS12 BIN1 TIMM17B MEIS1 NR4A2 ANPEP LARGE1 DDO SH2D5 GPAT3 SYT17 GRK3 ENTPD1 RCAN3 SPINT2 LIF PLAT JDP2 MCC CDC14B DNAH8 EDA HSD17B2 SPNS2 GPR146 PPFIBP1 HDHD3 CFAP95 HIVEP2 ALDH1A1 PER3 NFATC4 EVC MYRIP EBF4 LAYN LTBP1 ELAPOR2 MYPN COL4A1 LRRTM2 GNG4 ZNF470 CISH ARHGAP42 EVC2 PROB1 CCDC144A TPBG FAM13A PTGFRN CPXM1 IGF2BP1 PLXDC2 TBX1 LIPA SCG3 F3 EFR3B PLD6 NQO1 APOBEC3D ANKRD18B PDLIM3 PDK3 TRO GRB14 KAT7 KCNA6 HSP90B1 PTPRS DERL3 PCDH7 TGFA TDRD5 RGL3 CTSC PCLO CCDC110 PTGDS MYEOV RASD2 VIP SCN8A MBP MYLK2 RAB11FIP1 PELI1 SLFN11 SERPINB3 LRP4 VEGFC PDE3A FHDC1 PLEKHA4 PTK7 EIF4E3 GAL PPARG BMPER FILIP1 SV2B ADAMTSL3 ACHE SMAD7 VSTM2L MMP16 DNAH11 IL12RB1 LAMP3 CBS IRF7 FREM3 GLI2 PLCB4 WWC1 MSC HMGA2 CELF4 CLCA2 LINGO1 UBD EIF3CL CCNA1 ART4 TMC8 HTRA3 SEMA6A LRRC8B ACACB PRKAR2B SLPI SLC39A14 MYOZ3 JAM2 MT1X GABRP RFX2 CNN3 ADPRH DGKI LONRF3 PIP4K2C JAM3 GPR65 STAT4 PCDHA4 KAZN SELP GDF7 AS3MT MYCN NEO1 SCUBE2 SMYD2 RCSD1 KCNG2 TUBB2B BCL2L10 GCOM1 DNAJC6 CTDSPL EMP3 AK5 CYB5R2 GAS7 PURG DYRK4 ARHGAP26 PLCL1 PLPP4 SLC41A2 INHBB IFI6 CCDC81 HOXA7 TSGA10 CHRD ABTB3 H2AC6 ADHFE1 KLHL13 MAFB PKHD1L1 FZD8 MAOA MGST1 FMO4 KLF11 F2RL2 C1R PLXNA4 AKAP6 OASL ALDH3A1 SERPINB7 HPSE ITPKA SELENOM CDA BAALC GCKR MASP1 SEPTIN5 DZIP1 FRY IGF1 PFN2 CDH4 SYCP2 PROX1 CEACAM1 C19orf33 OTOF PALD1 RGS17 RTKN ITGA1 NLRC3 ADAMTS18 CRELD2 PARD6A SLC30A3 F2RL3 CACNA1C C5orf46 PPP1R3G SOCS1 EBF3 PRR5 CGREF1 CCZ1 SLC16A4 CPA3 SEMA3E ERAP2 PSAT1 CRISPLD2 KCTD19 TMOD1 ENOX1 PTGR1 STOM CACNA2D1 APBB2 AXIN2 ZNF423 SLC10A6 ABCC3 RNF182 LBH DDIT4L CSPG4 SNX10 PTGS1 MLLT11 BHLHE41 CA2 PCDHGA4 ZNF69 SCG2 ACP5 LIN7A TANC2 DPYSL4 NKD2 TNFRSF1B PCDH9 HOXD9 EFNA5 IL1R1 PSG4 DRC11 PRKCZ

Column: ppat.1010753.s009.xlsx-Tuohinto_et_al_S1_Table-Unnamed_1
Genes (1338): XAF1 BMP8B ANK2 SCN3A RAB11FIP1 GPC4 WNT5A ARHGAP28 EIF3CL KAT7 ALDH3A1 ATP2A3 DKK1 SERPINB3 ATP6V0A4 RHOD TNFSF18 SLC30A3 NTSR1 DRC11 PTPN3 GLT8D2 SERPIND1 SLC7A7 CD38 CMPK2 PRICKLE1 SYCP2 SCG3 CLEC1A IRF7 ATL1 PAPPA IL7 RNF150 NKD2 MALT1 CSMD3 TMTC2 CENPV CYYR1 GRK3 PLLP CLIC3 CDHR3 FLRT2 C3 TRPM8 RIPK2 LYPD6 RGS7 DCBLD2 CHST2 BEX1 PCDHB7 RELN APLP1 SLC16A2 IFI27 NQO1 CD69 LHX4 SLC38A4 PLEKHN1 LRRTM2 MICA SNCAIP SLC26A9 CXCL6 XKRX PSG8 ADGRL2 KCNC4 DERL3 EBF4 AKAP6 ADGRG6 MYO1F TNFRSF11B CADM4 EYA1 FBLN1 OMG TMEM100 RASA4 ABCA4 RASD1 FHDC1 CD70 CCL20 RASGRF2 DEF6 OSMR CREG1 TMC8 BEST1 RTKN HACD4 EMILIN1 CORO2A NPTX1 DNAH8 ADD2 TYW1B ENPP1 SSTR1 ACTR3C ITGA9 FOXF1 TM4SF19 MAST3 DISP2 STON2 VWA1 SPNS2 PPARGC1A MRAP2 TRAM1L1 ITGA11 MX1 NBEAL2 TDRD5 ADAM28 IFITM1 EPB41L3 HOXA9 MFAP3L ALDH1A3 VAV3 RAB17 MYO7A GSDMC TSGA10 B3GALT2 ANG PLAT SOCS2 PLCB4 BAALC IKBKE SNAPC1 PPARG PDK4 MLIP ITM2C SLC4A8 FBXL13 SV2B SNX10 RTN2 LGI2 ACACB C1QTNF6 HLA-DRB1 PELI1 LIF MAPK13 ENG ATOH8 PLAGL1 WSCD1 SYN3 EBF3 PTPRD TUBB RBM24 LYPD3 HOXB2 VEGFC TMOD1 HEPH EGR3 NGF PAPLN PTGS2 CALHM6 CETP PGBD5 DNAJC6 DAPK1 FLT4 SEMA3D SLC9A3 CARMIL1 ELFN1 CFAP57 MAST1 GBX2 TMEM163 MEI1 P2RX7 CEMIP ADAP1 MB21D2 GSAP SCG2 MCHR1 CAND2 GIPC3 GFOD1 FBLL1 ARRDC4 PLAU PRDM8 PKD1L1 EFNA1 SP6 ERO1B SPMIP4 LONRF3 ALDH1L2 LDLRAD4 CCZ1 TSPAN2 PCDHA7 AMPD3 CERS6 C3AR1 EGLN3 STEAP1B DPYSL3 CDH11 TUSC3 JAK3 ABCC3 FAM162B RFX2 PPP1R14A SGK1 COL6A2 ZNF69 FGF13 PLPP1 CA2 FREM3 SPRY1 GRB14 PCDHGA11 LIPG PURG GABBR2 ANKRD55 TXNIP MME EPN3 CRELD2 GIMAP7 ZFHX4 RADIL MCC MYCN F3 KCTD8 CCDC85A CLCA2 SNAI2 LRP4 CDC14B COPZ2 SLC5A4 MBP AVIL WHRN DUSP10 STOX2 SAMHD1 LDOC1 CD14 RAB3C PIK3CG PLS1 SYNM ABCA3 IL1R1 GNL1 P4HA3 NUAK2 ALPL NDRG1 F2RL2 SMAD6 PPP1R3G JAG1 ADRA1B ITPKA IL1A PRSS12 MAPK8IP1 ENDOD1 LRG1 SATB2 COL12A1 LRRC4 KANSL1 PROCR NALCN ARHGAP44 PTPRCAP NNMT KCNF1 DNASE1L3 GPC5 NFATC4 TC2N NAV3 SLC10A6 FRAS1 ATP8B4 PCDHA4 ENTPD1 PLEKHG4 POLR3G SLC41A2 AHRR SLC9A7 DPF3 AOX1 GMPR SGCE ARMH4 PRXL2A PAPPA2 SUSD5 ENTREP1 CACNA1C PTPN7 FCGR2A UBD CDH13 SHROOM3 DUSP15 BMPER QPCT NPTX2 ARHGEF25 CRISPLD2 SLPI HMOX1 MARCHF4 PARD6A ADTRP PDE9A PSTPIP2 IQSEC1 SMN2 SYNGR1 DIO2 AMOT NEURL1 MASP1 NCAM2 MR1 HLA-A B3GNT8 CSRP2 KCNG2 HOXA6 SNTB1 HFE RNF17 ADHFE1 RAMP3 STARD8 ADGRG3 VIPR1 CMKLR2 MATN3 TPM1 FAM107A CADM3 SLC47A1 PHEX APBB2 CTSH CDH2 CXCL12 IL17RE SEMA3E ANO9 ADAMTS16 PARD6G EPB41L1 FGF11 PTGIS DCLK1 TMOD2 TRMT9B COL7A1 GSTM3 CCIN MAF APOD MCTP2 FIGN CAP2 PRR15 PTGR2 PAX9 DACH1 PCDHGA4 PIP4K2C COXFA4L3 EEF1A2 CCDC81 NDST3 GCKR APOBEC3D LFNG KALRN PRKCZ SPECC1 PFN2 KLHL13 DZIP1 GLIS3 VWA5A AS3MT GXYLT2 MRC1 SOCS1 DMGDH PLEKHG3 P2RX4 KCNIP1 GPRIN3 IFI44L PSG1 CDH4 TMEM229B KCTD19 HSD17B14 S100A4 MAP7D3 LURAP1L UNC80 PBX1 SHISA2 ARHGAP32 SLC12A5 OLFML2A SMAD7 ARRB1 ABTB3 GPRC5A CPXM1 FAM13C MAP1A LDAF1 SVEP1 PCDHGB4 ABAT ODAD2 OASL DDIT4L SPP1 RAPGEF4 PLAAT4 PODXL SERPINB7 GPR146 ATAD3C DGKG B3GNT9 PTPN22 RAMP2 TIMP1 MYRIP CD200 APLF CSGALNACT1 ZNF423 LLGL2 CDCA7L PPFIA4 DTX4 IGSF3 KCNJ2 GNA14 ADSS1 PARP8 NCR3LG1 KITLG LYPD5 MYLK2 ALDH1A2 GBGT1 ADRA1D CXCR4 PLIN5 PTK2B GSTT2B MYOM1 CEACAM1 SLCO2B1 REEP1 NLGN1 IQGAP2 CDH10 SLC49A3 ALDH1A1 HOXD9 ZNF280A NBPF10 RIMS1 GMFG TBXAS1 KLF11 OR7D2 ARRDC2 SLC44A3 SYN1 FABP5 UNC13D CFAP70 FMNL1 GAL MST1R RAB9B CACNA2D1 CD226 PDGFRL GLDC C16orf86 KIF17 STK26 ARHGAP45 SLC6A17 NOTCH3 ZDHHC23 MLLT3 IL16 P2RY2 HLA-C CLDN1 SOWAHC SHC4 TRO DDO ABLIM2 PROB1 KBTBD11 C22orf15 CYB5R2 HOXA11 PLGLB2 GIMAP8 AEBP1 CCDC163 ADAM12 ABCC4 IGFBP2 SLC17A7 SYT17 LRRC8B RNLS TMEM54 MYPN WNT9A CELSR1 C1QTNF3 LTBP1 WASHC2A IGF2BP3 HOXA10 GNG7 ZNF395 HERC6 LBH TRIB2 COL17A1 FAM78A PTGS1 JAM2 F2RL3 HSD17B2 BIN1 CARD9 ZNF334 ADA2 SMOC1 GRID1 SLC7A2 TMEM88 CX3CL1 PALD1 SCAMP5 TPO NUPR1 CHRNE DYRK4 PROX1 TMEM200B IPCEF1 HERC5 MAP2 LRRC61 MELTF COL6A1 CSF2RB FSD1 CYP27A1 ACP5 IGFBP7 ZNF883 BHMT2 CFAP95 LRCH1 ARHGDIG OAS2 VASN HGH1 PCDHGB2 ANK3 RAB3B NINJ2 SEMA4C SORBS2 ADAMTS1 RAI2 TOX SEMA6D ASPHD2 ADGRL3 NR4A1 TSHZ2 EPHX4 TMEM273 CNKSR3 MEIS1 MRGPRX3 C3orf52 FOXP2 CPT1C TMEM150C NR4A2 CTXN1 CDKN1C ENKUR STAT4 ERAP2 SPINT2 GLI2 SLC20A1 HSD3B7 L3MBTL4 JDP2 MDFIC HYAL4 TSHZ3 SH3GL2 NRG3 EBF1 ANOS1 NEDD9 LRRC38 C17orf67 CDA EPDR1 LAPTM5 PLXDC2 STEAP2 IGF1 LARGE1 GLB1L S100A9 ABCA1 AR VSTM2L KCNA6 RASA4B AXIN2 ADAMTSL3 TNS3 RSAD2 GPR85 TLR4 ANO2 TNK1 COL16A1 TEAD3 COL9A3 KCNAB1 STBD1 EIF4E3 PDE4B SLC2A13 AK5 CHST6 LEPR SIM1 ADGRE2 FRMD5 LYPD1 LPL KCNS1 NLRC3 SLFN11 HAVCR2 ITGA1 RCAN2 KCNN2 WNT5B FAM13A SELPLG LRRC17 RFLNA TAP2 GATA6 JCAD LRP3 CORO2B PITPNM3 HMGA2 INAFM1 ESM1 ADAMTS10 LAYN FBN2 FAM174B FAM89A PLXNA4 GUCY1B1 ITM2B HDDC2 RSPH4A PYROXD2 PLPP4 CELF4 TMEM47 IFI6 STOM SLC16A4 CAMK1G NLRP1 ARHGEF37 SEMA3G ESR2 EXOC3L1 SHMT1 BACH2 APOLD1 BAIAP2L2 COL5A1 ADGRL1 CCRL2 FMOD CCDC178 RGS10 BCL2L10 ACSL5 TBX1 PCDHGA7 VSIR AKR1C1 FBLN5 CH25H CP MOCOS TM4SF20 PDE6G CYP1A1 SGSM1 ZNF467 LINGO1 C1R HIVEP2 CBLB PGD PCDH9 CISH MBNL3 KIF21A EXOC3L2 RCSD1 GSTT2 TSPAN18 CDC50B DDR1 PTGER4 PODN CCL7 TNS1 HTR1B GPR65 PPP1R16B IL34 GABRP TGFA SSBP2 TBX15 ALX1 DTX3 PKHD1L1 PRKACB ADPRH ACBD7 COL6A3 IMPG2 STAP2 SPARCL1 SORL1 PGM5 RNF125 TRIM26 CLIC2 STAT5A GNG2 HDAC9 KISS1 IRF6 INHBA INSYN1 TUBB2B RHOU RASGEF1A QRFPR GOLM1 UNC5A CHRD CD74 FAM241B ARHGAP40 SDC4 CPA3 CTDSPL MYEF2 MMP16 KIF7 ARMCX2 ELFN2 HPSE PPFIBP2 GRAP CCDC102B SIPA1L2 IL18R1 USP53 RTN4RL2 IGFBP4 CEBPB SLC2A9 APBA1 SELENOP EMP3 RAB38 SLC16A9 CHMP4C ENOX1 ANO4 GYPC NT5M MYO1B CCND2 PTGFRN RGS17 PGAP4 TRPC6 P2RY8 ARVCF TMEM117 CYP26B1 IL12RB1 SDC2 TIMM17B OLFM1 NRG1 PCDHA6 CD36 ATP8B3 LACC1 ZNF385D SMYD2 LRATD2 OSR1 MGST1 FBXO41 C1orf21 CERS4 GHR PCNX2 PHGDH SHF PLD6 BHLHE41 TMEM156 GABRA3 KAZN PRSS21 CA11 KIF26B EHD3 ARHGEF10L KIT GPRC5B C19orf33 MT1X SLC7A14 TRPM6 ITGB5 LMO2 LAMP3 SERPINE2 GNG4 PCDH7 CCNA1 CBLN3 GRIK4 RNF182 FGF12 OBSL1 EMID1 ELAPOR2 ADCY4 NEO1 IFI44 MYL2 MAP3K21 TANC2 ZNF239 A4GALT PITPNC1 DPY19L2 MATK ABCG1 GCOM1 PLCL1 TOX2 DMTN TIMP3 WDFY4 PPP1R11 CNN3 MMP1 GGTA1 LMNTD2 WWC1 KRT19 CORO1A LHX6 LOXL4 SHC2 PRSS3 IGF2 SIRPA RASD2 FABP4 APOL4 MYOZ3 ZNF470 SCARB1 EPS8L2 MYEOV GRPEL2 ADRB1 BEND6 SFRP1 PPFIBP1 PAQR3 PRCD KYNU SLC44A5 FRY STARD10 ZBTB46 PDGFRA PSAT1 CATSPER1 MGAT4A MOB3B AMH NRIP3 RASGRP3 SCUBE2 HLA-B TGFB2 KIF19 LIN7A NEGR1 CPLX1 LRRC36 WASF3 STS SMIM43 ARHGAP26 CDCP1 ZSWIM5 TSPAN15 MYCBPAP P3H2 PDGFC FILIP1 IL33R FCRLB MRC2 SHC3 PTPRS PRKG1 LAMA5 SIGLEC15 BATF GRAMD2B PCED1B PLSCR4 PLEKHA4 IRF8 LIPA FAM221A ANPEP NR4A3 SCN8A CTSC NT5E DDX43 ZNF662 SELP ECHDC3 KCNN3 ARHGEF40 CD177 PCSK6 ID3 COL4A1 DSP NES DYRK1B SRARP CDKL5 PCDHB8 PTK7 NEK11 CSMD1 CAMK4 OTOF CD83 MSC KCNMB3 C1RL CUZD1 CLDN11 SHH TNFAIP3 NPR1 MYO18A DYNC1I1 SLC24A1 ID2 DOK5 PDK3 HOXB5 PRCP AHR PDE1C STK38L MAGI1 PALM IFIT1 LNX1 GSTT1 HEY1 LOXL2 TLCD4 STING1 PPP1R18 PCLO AMIGO2 PTPRE SLC2A10 UNC5B EMP2 CCDC110 JAM3 SHISA3 INHBB SOD2 TNFSF10 LMCD1 HOXA5 SLC45A4 TRPM2 SLC67A1 GAS7 SH3TC2 ZNF704 JPH2 CXXC5 TBXA2R CBS TNFRSF4 ART4 HSP90B1 KLF12 LXN NIPAL2 EFR3B GIMAP5 C5orf46 DGKI CDK18 EDA FAM117A BCL11A PLCE1 H2AC6 TMEM35A RHPN2 STAC MGARP PSG4 CGREF1 DSG2 RGS5 EBI3 EVC SLCO3A1 MARK1 BANK1 PDLIM3 EFNA5 INSR UTS2 UBASH3B MYO15B TMEM45A GPIHBP1 CAPG PDE3A ARL17A HTR2B NAALADL1 ARL4A SLC39A14 C14orf132 RAB15 SRGAP3 SPATC1L ARHGAP20 SELL KRT15 RGS16 TMEM74B HHIP ZNF503 ARHGAP42 WNK4 SEMA6A SEZ6L2 ENPP4 ARID5B DENND2C C2CD4C RASL10B SLC2A12 ERBB4 ACHE PLIN4 HGF FCHO1 TMEM200A PCBP3 ARHGEF6 CSPG4 TTC39C RBP1 GPNMB CCN2 TJP2 FLVCR2 HAPLN3 DPYSL4 ZNG1E CCDC74A MSX2 ARHGEF26 OIT3 GALNT18 FAXC SERPINI1 GFRA1 CD33 IDS DCAF5 RCC1L FZD1 PRR5 ADGRG4 SPOCD1 MAFB FAM169A IMPA2 GJA4 EPS8L1 DCN TMEM236 CYGB LTBP4 ID1 CALHM2 TFEC MDFI ARFGEF3 PRKAA2 FMO4 GUCY1A1 RIMS3 ASAH1 IL7R OXCT2 TENM3 SCN3B GATA3 HDHD3 MAOA NAP1L3 TGFBI DNAH11 FAAH HOXA7 ABCB1 GALNT14 ZNF667 CCDC144A PROS1 KLRG1 PTGDS ATF6B SLC7A11 TACC2 CLMN SCUBE1 IFITM10 FZD8 PIPOX SPIRE2 GLB1L2 CEACAM21 NOTCH4 UCHL1 BST1 RCAN3 RBPMS2 GALNT16 CYP4V2 EVC2 DNM3 SCUBE3 PDZRN3 SULT1B1 COL15A1 ABI3BP TRPV2 PAG1 DOCK8 ZNF366 REEP2 SLC6A4 MFGE8 TPBG SH2D5 FHL1 FMN1 CRISPLD1 LIMCH1 SFR1 FAM110B SPOCK1 TMEM204 HTR1D SPOCK2 PTGR1 ALDH3B1 HAPLN1 SLC22A23 PER3 SCNN1B MGP RUNDC3B NRCAM FST CCDC80 ZNF717 IGF2BP1 MOBP PEG10 ADAMTS18 GDF7 RGL3 DRAXIN TRPC4 TNFRSF1B ASS1 MYO5B COL4A2 EPHA4 FAM124B DDR2 NCALD LRRIQ3 PHYHIP CCZ1B HIP1 IER3 CEP19 SNX32 PRKAR2B DRP2 PDPN GUCY1A2 CIMAP1D PIR PRRG4 ARNT2 C1QTNF1 LCP2 GJC2 DDAH2 VGLL3 ATP8A1 HOXD10 ITPR2 GDF5 CDH19 SDC3 IFNE PTPRH MPP4 TMCC3 VNN1 KIAA1614 MLLT11 CYTH3 TLR2 SDC1 TUB IL1RAPL1 ANKRD18B VIP HTRA3 LRFN1
